Paper: PMC13812371
Source: Rummagene, which extracts columns of genes from supplementary tables. Genes are given as human symbols even where the study used another organism, and not in the table's order.

Column: Table5.xlsx-MLNi-ligand
Genes (80): ADGRE5, ALCAM, ANGPTL1, APP, BMP2, BMP8A, CADM1, CCL19, CCL2, CCL21, CD22, CD226, CD46, CD48, CD6, CD80, CDH1, CDH2, COL1A1, COL1A2, COL4A1, COL6A1, COL6A2, COL6A3, CSF1, DLL1, EFNA1, EFNA5, EFNB2, F11R, FCER2, FN1, HGF, ICAM1, IGF1, IL16, IL34, IL7, ITGB2, JAG1, JAM2, KITLG, LAMA3, LAMA4, LAMB1, LAMB3, LAMC1, LGALS9, LRRC4, NAMPT, NECTIN2, NECTIN3, NEGR1, NRG2, NRG4, NRXN1, PDGFC, PDGFD, PECAM1, PROS1, PTPRC, PTPRM, RARRES2, SELPLG, SEMA3A, SEMA3D, SEMA4A, SEMA4D, SEMA6A, SEMA7A, TGFA, TGFB1, THBS1, THY1, TNC, TNFSF11, TNFSF13B, VEGFA, VEGFC, VSIR

Column: Table5.xlsx-MLNi-receptor
Genes (60): ACKR2, ALCAM, AXL, CADM1, CCR7, CD22, CD226, CD244, CD274, CD36, CD4, CD44, CD47, CD55, CD6, CD72, CD74, CDH1, CDH2, CMKLR1, CR2, CSF1R, EGFR, EPHA3, EPHA4, EPHB1, ERBB4, F11R, FLT1, FLT4, ICAM1, IGF1R, IGSF11, INSR, ITGAL, JAG1, JAM2, KDR, KIT, MET, MRC1, NECTIN2, NEGR1, NLGN1, NOTCH1, NOTCH2, NTNG2, PDGFRA, PDGFRB, PECAM1, PLXNA2, PLXNA4, PLXNC1, PTPRC, PTPRM, SDC4, SELL, TNFRSF11A, TNFRSF17, VCAM1

Column: Table5.xlsx-MLNi-pathway_name
Genes (35): ADGRE5, ALCAM, APP, CD22, CD226, CD46, CD48, CD6, CD80, CHDH, CRYGC, EGF, ERBB2, F11R, FCER2, FN1, HGF, IGF1, IL16, IL2, ITGB2, KIT, NAMPT, PECAM1, PROS1, PTPRC, PTPRM, SELPLG, SEMA3F, THBS1, THY1, TNFSF11, TNFSF13B, VEGFA, VSIR

Column: Table5.xlsx-MLNj-ligand
Genes (42): APP, CADM1, CD22, CD46, CD48, CD96, CDH2, COL1A1, COL1A2, COL6A3, CSF1, EFNA5, EFNB2, FN1, IGF1, IL34, ITGB2, JAG1, JAM2, LAMA4, LAMC1, LGALS9, NECTIN1, NECTIN3, NEGR1, NRG2, NRG4, NRXN1, PDGFC, PECAM1, PROS1, PTPRC, PTPRM, SEMA3A, SEMA3D, SEMA4A, SEMA6A, SEMA7A, TGFA, TGFB1, VEGFA, VEGFC

Column: Table5.xlsx-MLNj-receptor
Genes (34): AXL, CADM1, CD22, CD226, CD244, CD44, CD74, CD96, CDH2, CSF1R, EGFR, EPHA3, EPHB1, ERBB4, FLT4, IGF1R, JAG1, JAM2, KDR, MRC1, NECTIN1, NECTIN3, NEGR1, NLGN1, NOTCH1, NOTCH2, PDGFRA, PECAM1, PLXNA2, PLXNA4, PLXNC1, PTPRC, PTPRM, VCAM1

Column: Table5.xlsx-PF-ligand
Genes (60): ADGRE5, ADM, APP, BMP6, CADM1, CCL19, CD22, CD226, CD46, CD48, CD80, CD96, CDH2, CDH4, CLEC2D, COL1A2, COL4A1, COL4A2, COL6A3, COL6A6, CSF1, EFNB2, ENTPD1, F11R, GAS6, ICAM1, IGF1, ITGB2, JAG1, JAM2, LAMA4, LAMB1, LAMC1, LGALS9, MPZL1, NAMPT, NECTIN1, NECTIN2, NEGR1, NRXN1, PECAM1, PROS1, PTPRC, PTPRM, RARRES2, SELPLG, SEMA3A, SEMA3D, SEMA4A, SEMA4C, SEMA4D, SEMA6A, TGFA, TGFB1, TGFB2, THBS1, TNC, VEGFA, VEGFC, VSIR

Column: Table5.xlsx-PF-receptor
Genes (48): ADORA2A, AXL, CADM1, CALCRL, CCR7, CD22, CD226, CD244, CD274, CD44, CD47, CD55, CD74, CD96, CDH2, CDH4, CMKLR1, CSF1R, EGFR, EPHB1, F11R, FLT4, HAVCR2, ICAM1, IGF1R, IGSF11, INSR, ITGAL, JAG1, JAM2, KDR, KLRB1, MERTK, MPZL1, MRC1, NECTIN1, NECTIN2, NEGR1, NLGN1, NOTCH1, NOTCH2, PECAM1, PLXNA2, PLXNA4, PLXNB2, PTPRC, PTPRM, SELL

Column: Table5.xlsx-PF-pathway_name
Genes (27): ADGRE5, APP, CALCR, CD22, CD226, CD46, CD48, CD80, CD96, CHDH, CRYGC, EGF, ENTPD1, F11R, IGF1, ITGB2, MPZ, NAMPT, PECAM1, PROS1, PTPRC, PTPRM, SELPLG, SEMA3F, THBS1, VEGFA, VSIR

Column: Table5.xlsx-PPi-ligand
Genes (113): ALCAM, ANGPT1, ANGPT2, APP, BDNF, BMP2, BMP4, C3, C4A, CADM1, CCL21, CCL3, CD22, CD46, CD6, CD80, CDH1, CDH2, CDH5, CNTF, CNTN2, COL1A1, COL1A2, COL4A1, COL4A2, COL6A1, COL6A3, CSF1, CXCL12, EDN1, EFNA4, EFNA5, EFNB2, F11R, FASLG, FCER2, FGF1, FGF10, FGF2, FGF7, FGF9, FLT3LG, FN1, GAS6, GDNF, GH1, GRN, ICAM1, IGF1, IGF2, IL10, IL15, IL1A, IL1B, IL33, IL34, IL7, INHBA, ITGB2, JAG1, KITLG, L1CAM, LAMA2, LAMA4, LAMB1, LAMB3, LAMC1, LGALS9, LIF, LRRC4, LRRC4C, LTA, MIF, MPZL1, NECTIN2, NECTIN3, NEGR1, NGF, NRG1, NRG2, NRG4, NRXN3, NTF3, OCLN, PDGFA, PDGFB, PDGFC, PDGFD, PGF, POSTN, PTPRC, PTPRM, PVR, SEMA3A, SEMA4A, SEMA4D, SEMA7A, SPP1, TGFA, TGFB1, TGFB2, TGFB3, THBS1, THY1, TIGIT, TNC, TNFSF13B, TNFSF14, TNXB, VEGFA, VEGFC, VSIR, VWF

Column: Table5.xlsx-PPi-receptor
Genes (83): ALCAM, AXL, CADM1, CCR1, CCR7, CD22, CD274, CD44, CD47, CD6, CD74, CDH1, CDH2, CDH5, CNTN2, CR2, CSF1R, CXCR4, EDNRA, EGFR, EPHA1, EPHA2, EPHA3, EPHA4, EPHA7, EPHB2, EPHB4, ERBB3, ERBB4, F11R, FAS, FGFR1, FGFR2, FGFR3, FGFR4, FLT1, FLT3, FLT4, GHR, ICAM1, IGF1R, IGF2R, IGSF11, IL1R2, ITGAL, JAG1, KDR, KIT, L1CAM, LTBR, MERTK, MPZL1, NECTIN2, NEGR1, NGFR, NLGN1, NOTCH1, NOTCH2, NOTCH3, NTNG1, NTNG2, NTRK1, NTRK2, NTRK3, OCLN, PDGFRA, PDGFRB, PLXNB1, PLXNB2, PLXNC1, PRLR, PTPRC, PTPRM, PVR, SORT1, SV2B, TEK, TIGIT, TNFRSF13B, TNFRSF13C, TNFRSF17, TNFRSF1A, TNFRSF1B

Column: Table5.xlsx-PPi-pathway_name
Genes (46): ALCAM, APP, CD22, CD46, CD6, CD80, CDH1, CDH5, CHDH, CRYGC, EGF, ERBB2, F11R, FASLG, FCER2, FLT3, FN1, GDNF, GRN, IGF1, IL10, IL1A, IL2, ITGB2, KIT, L1CAM, LIFR, LTA, MIF, MPZ, NGF, OCLN, PTPRC, PTPRM, PVR, RNASE2, SEMA3F, SPP1, THBS1, THY1, TIGIT, TNFSF13B, TNFSF14, VEGFA, VSIR, VWF

Column: Table5.xlsx-PPj-ligand
Genes (113): ALCAM, APP, BMP2, BMP4, C3, C4A, CADM1, CCL11, CCL19, CCL21, CCL3, CD22, CD40LG, CD46, CD48, CD6, CD80, CD86, CDH1, CDH2, CDH5, COL1A1, COL1A2, COL4A1, COL4A2, COL4A5, COL6A1, COL6A3, CSF1, CSF2, CXCL12, EDN1, EFNA1, EFNA4, EFNA5, EFNB2, F11R, F2, FCER2, FGF1, FGF10, FGF2, FGF7, FGF9, FLT3LG, FN1, GAS6, GDNF, GRN, HGF, ICAM1, ICOSLG, IGF1, IGF2, IL15, IL1A, IL1B, IL33, IL34, IL6, IL7, INHBA, ITGB2, JAG1, KITLG, L1CAM, LAMA2, LAMA4, LAMB1, LAMB3, LAMC1, LGALS9, LIF, LRRC4, LRRC4C, LTA, MIF, MPZL1, NAMPT, NEGR1, NGF, NPPC, NRG1, NRG2, NRG4, NRXN3, NTF3, OSM, PDGFA, PDGFB, PDGFC, PDGFD, PGF, PTPRC, PTPRM, SEMA3A, SEMA4A, SEMA4D, SEMA6A, SEMA7A, TGFB1, TGFB2, TGFB3, THBS1, THY1, TNC, TNFSF11, TNFSF13B, TNFSF14, VEGFA, VEGFB, VEGFC, VWF

Column: Table5.xlsx-PPj-receptor
Genes (89): ALCAM, AXL, CADM1, CCR1, CCR3, CCR7, CD22, CD226, CD244, CD274, CD28, CD40, CD44, CD47, CD6, CD74, CDH1, CDH2, CDH5, CR2, CSF1R, CTLA4, CXCR4, EDNRA, EPHA1, EPHA2, EPHA3, EPHA4, EPHA7, EPHB2, EPHB4, ERBB3, ERBB4, F11R, F2R, FGFR1, FGFR2, FGFR3, FGFR4, FLT1, FLT3, FLT4, ICAM1, IGF1R, IGF2R, IL1R2, INSR, ITGAL, JAG1, KDR, KIT, L1CAM, LTBR, MERTK, MET, MPZL1, NEGR1, NGFR, NLGN1, NOTCH1, NOTCH2, NOTCH3, NPR2, NTNG1, NTNG2, NTRK1, NTRK2, NTRK3, PARD3, PDGFRA, PDGFRB, PLXNA2, PLXNA4, PLXNB1, PLXNB2, PLXNC1, PTPRC, PTPRM, SORT1, SPN, SV2B, TNFRSF11A, TNFRSF11B, TNFRSF13B, TNFRSF13C, TNFRSF17, TNFRSF1A, TNFRSF1B, VCAM1

Column: Table5.xlsx-PPj-pathway_name
Genes (49): ALCAM, APP, CD22, CD40, CD46, CD48, CD6, CD80, CD86, CDH1, CDH5, CHDH, CRYGC, ERBB2, F11R, FCER2, FLT3, FN1, GDNF, GRN, HGF, ICOS, IGF1, IL1A, IL2, IL4, IL6, ITGB2, KIT, L1CAM, LIFR, LTA, MIF, MPZ, NAMPT, NGF, NPR2, OSM, PTPRC, PTPRM, RNASE2, SEMA3F, THBS1, THY1, TNFSF11, TNFSF13B, TNFSF14, VEGFA, VWF

Column: Table5.xlsx-Signaling_role_summary-Celltype
Genes (66): ADGRE5, ALCAM, APP, CALCR, CD22, CD226, CD40, CD46, CD48, CD6, CD80, CD86, CD96, CDH1, CDH5, CHDH, CRYGC, EGF, ENTPD1, ERBB2, F11R, FASLG, FCER2, FLT3, FN1, GDNF, GRN, HGF, ICOS, IGF1, IL10, IL16, IL1A, IL2, IL4, IL6, ITGB2, KIT, L1CAM, LIFR, LTA, MIF, MPZ, NAMPT, NGF, NPR2, OCLN, OSM, PECAM1, PROS1, PTPRC, PTPRM, PVR, RNASE2, SELPLG, SEMA3F, SPP1, THBS1, THY1, TIGIT, TNFSF11, TNFSF13B, TNFSF14, VEGFA, VSIR, VWF
